Gene lists read by software from the paper's tables and supplementary files (Rummagene). Names were converted to human gene symbols, whatever the organism studied; row order is not kept.

Genes (134): CTRB2 GPR27 UPK1A TRPS1 PLA2G2F TMPRSS2 FOXL1 KLK4 CDX2 SYT11 SNCG LAMP3 TSHR SERPINA10 SMC1B SFN ASRGL1 SFTA2 NAPSA LCN12 MCU KLK2 NKX2-1 SLC3A1 SLC28A1 ZFPM1 CNDP2 DLX5 SLC35D4 KCNK15 NOX1 ICAM1 GATA3 PSMC3IP STEAP2 PKP1 PPP2R2B VTN SOX17 CENPW REEP2 LMX1B QKI FBXO17 ZBED2 EFHD1 CHST4 UPK2 HOXB13 POU2F1 NBPF15 WT1 TFAP2A APOB NKX3-1 TMEM140 XBP1 CYSTM1 INS GALNT14 TBC1D9 BCAM DAB2 SHCBP1L KRT7 GRHL3 PKD2 APLP2 ZNF503 KLHL14 SLC45A3 MUC15 ASGR2 ROS1 CTRC GNL3L CDC42EP1 CDX1 GATA6 EPS8L3 LRRC4B SFTPA2 DLX6 ADIRF IRX5 KLK3 KRT6B PNLIPRP1 CTRB1 ASGR1 CDH17 TRPV6 KRT14 SFTPA1 FFAR1 CTSB KRT5 BAALC AMBP SFTPB GPR35 F2 GPM6B LPCAT1 DAPK2 ZFP92 HOXD4 RASIP1 PRLR PPARG CASR SERPINB4 PROC SLC22A2 NPC2 KRT6A ZBTB7A CACNG7 HEPH TRABD2A HHEX TARP APOC2 VIL1 BNC1 ITIH1 GJB5 STX18 FEZ1 CCDC198 CCNJL SERPINB3 GPA33 BRI3BP
Column: Table_2.xlsx-genes_from_100_cvs-CV79

Genes (135): LMX1B KCNK15 CDC42EP1 SLC22A2 SLC28A1 GPA33 CDH17 ZBED2 FSCN2 HOXD4 SOX17 FFAR1 VTN LRRC4B TRABD2A FBXO17 TAF3 IRX5 SLC35D4 CTRB1 APOB CDX2 SERPINB3 HHEX KRT6A INS SFTPA2 WT1 ROS1 GJB5 LCN12 SERPINB4 SFN TMPRSS2 BTBD16 PRLR NPC2 DAPK2 DAB2 CTNND2 SERPINA10 STX18 SMC1B PPP2R2B FEZ1 PRAME CASR CENPW LPCAT1 ZBTB7A KRT17 BRI3BP ZFP92 ARHGEF33 GATA6 TRPV6 SNCG F2 GNL3L ASGR2 ZNF503 TSHR CTRB2 PNLIPRP1 BAALC FOXL1 CCDC198 SFTPA1 MUC15 ADIRF STEAP2 ITIH1 GPM6B SLC45A3 TBC1D9 PPARG BNC1 APLP2 AMBP POU2F1 PROC ICAM1 CDX1 LAMP3 ASRGL1 GPR35 KLK2 VIL1 BCAM KRT7 SFTA2 SLC16A4 NKX3-1 TMEM140 SLC3A1 HEPH ZNF552 PRAC2 UPK2 CUZD1 EFHD1 SFTPB KLK4 APOC2 CTSB KRT5 PLA2G2F GPR27 ZFPM1 NAPSA MCU KLK3 CACNG7 DLX6 SYT11 REEP2 SHCBP1L RASIP1 KLHL14 EPS8L3 KRT14 TRPS1 SFTPD HOXB13 GALNT14 NOX1 GATA3 PKP1 XBP1 GRHL3 DLX5 ASGR1 SNX31 CHST4 CNDP2
Column: Table_2.xlsx-genes_from_100_cvs-CV80

Genes (134): GRHL3 KRT6A ADIRF CTSB MCU CDH17 XBP1 CNDP2 PROC LRRC4B BRI3BP APOB SERPINB3 HOXD4 FBXO17 GJB5 APLP2 KRT7 KRT5 CACNG7 SHCBP1L SFTPD PSMC3IP RASIP1 SLC28A1 STX18 PPP2R2B TMPRSS2 WT1 REEP2 SFTA2 SYT11 BCAM CDX2 ITIH1 CUZD1 CTNND2 ZBED2 FEZ1 PKP1 EPHX3 KLK2 NPC2 MSX1 LCN12 SMC1B CTRB2 TSHR RUBCNL PNLIPRP1 UPK2 HEPH KRT14 NAPSA GNL3L KLHL14 GPA33 ICAM1 PLA2G2F DLX6 POU2F1 HHEX PPARG F2 DAPK2 AMBP NKX3-1 SNCG CTRB1 ZFP92 PKD2 ASGR1 SFN APOC2 CDX1 NFATC2 SFTPA1 GPR27 ASRGL1 LAMP3 TBC1D9 ZNF503 CCDC198 DAB2 PRLR SFTPB LPCAT1 TRPV6 MUC15 SLC45A3 GALNT14 LMX1B KCNK15 SERPINA10 GPR35 NOX1 SLC3A1 VTN UPK1A SLC35D4 EFHD1 SERPINB4 INS STEAP2 TAF3 DLX5 VIL1 TRABD2A IRX5 SLC22A2 TMEM140 ZFPM1 TFAP2A BNC1 ZBTB7A KRT6B TRPS1 GATA3 ASGR2 ROS1 KLK3 CCNJL PRAC2 SOX17 GPM6B FFAR1 FOXL1 NKX2-1 KLK4 HOXB13 GATA6 CTRC CASR QKI
Column: Table_2.xlsx-genes_from_100_cvs-CV81

Genes (136): BRI3BP SLC3A1 AMBP HEPH UPK1A KRT6B NFATC2 ZNF503 CHST4 RUBCNL DAPK2 BTBD16 MCU KRT14 KLK3 ASGR2 FEZ1 VIL1 SFN FBXO17 TMPRSS2 FFAR1 CTRB2 INS CDX1 GPR27 GPM6B SFTPB PKD2 RASIP1 PKP1 SLC45A3 WT1 NKX3-1 LCN12 CTSB BNC1 ADIRF NKX2-1 KRT5 SMC1B SLC28A1 TRPS1 EFHD1 FOXL1 TFAP2A PSMC3IP SLC22A2 ZBTB7A TBC1D9 HHEX SERPINB4 ITIH1 GALNT14 APLP2 ARHGEF33 KRT6A STX18 SNCG PRAC2 NOX1 VTN ICAM1 KRT7 GNL3L SHCBP1L PRSS3 LMX1B DLX6 NPC2 TARP PLA2G2F CTRB1 KLK2 LAMP3 PPARG SOX17 SERPINA10 LPCAT1 ZFP92 F2 ASRGL1 TSHR GRHL3 TMEM140 ZFPM1 PROC APOB BAALC POU2F1 REEP2 IRX5 PNLIPRP1 STEAP2 XBP1 HOXD4 CACNG7 CDC42EP1 GPR35 SFTA2 CASR SLC35D4 CDX2 PPP2R2B APOC2 GPA33 ZBED2 SYT11 GATA3 KCNK15 CCNJL GATA6 MUC15 CCDC198 CNDP2 DAB2 UPK2 PRLR GJB5 DLX5 BCAM LRRC4B TRABD2A SFTPA2 ROS1 KLK4 SFTPA1 SERPINB3 HOXB13 PRAME CDH17 ASGR1 QKI CENPW KLHL14 NAPSA
Column: Table_2.xlsx-genes_from_100_cvs-CV82

Genes (135): WT1 SYT11 GPM6B MUC15 LMX1B NAPSA FFAR1 CDX2 KRT6A TRABD2A PRLR HEPH ITIH1 TARP CENPW ASRGL1 APLP2 GPM6A NPC2 KRT14 KLK2 CCDC198 GATA3 ROS1 ZNF503 SERPINA10 SFTA2 DAPK2 PPP2R2B SLC3A1 CCNJL EFHD1 SERPINB4 AMBP GATA6 NOX1 BNC1 TBC1D9 NKX3-1 SFTPB BRI3BP TMPRSS2 ZFP92 BAALC GPA33 DLX5 KRT6B GPR27 SNCG POU2F1 TFAP2A NBPF15 KLK3 CDX1 SERPINB3 GRHL3 NKX2-1 PROC LAMP3 VTN GNL3L GCG CNDP2 PKD2 CTSB CTRB2 HOXD4 TSHR TRPS1 ASGR2 CASR SHCBP1L DLX6 SMC1B CTRB1 STX18 GJB5 CDKN2A PKP1 CACNG7 XBP1 INS VIL1 KCNK15 F2 ZBTB7A KLHL14 FEZ1 PNLIPRP1 IRX5 BCAM LRRC4B HHEX RASIP1 GALNT14 STEAP2 PPARG UPK2 MCU PRAC2 SLC45A3 ZFPM1 CHST4 PIAS1 CDH17 APOH GPR35 PSMC3IP SLC28A1 HOXB13 FBXO17 DAB2 ADIRF SLC35D4 TAF3 KRT7 ICAM1 TMEM140 KLK4 SFTPA2 SLC22A2 LPCAT1 FOXL1 UPK1A SFTPA1 SFN SOX17 REEP2 LCN12 ASGR1 EPS8L3 PLA2G2F ZBED2 APOC2 KRT5
Column: Table_2.xlsx-genes_from_100_cvs-CV83

Genes (133): TFAP2A PPP2R2B GATA6 VTN CTNND2 SLC35D4 CTRB1 DAPK2 LRRC4B GALNT14 CACNG7 BRI3BP KLK3 UPK2 ZFP92 CENPW CDX2 CTRB2 SLC45A3 NFATC2 DAB2 LPCAT1 SMC1B ADIRF HHEX EPHX3 TBC1D9 APOB ICAM1 CNDP2 SERPINB3 HOXB13 PLA2G2F APOC2 ITIH1 PKP1 NKX2-1 F2 PROC HOXD4 SLC22A2 BCAM SLC3A1 IRX5 ASGR2 PPARG CUZD1 GATA3 EFHD1 FOXL1 KRT7 SNCG GJB5 TSHR FEZ1 LMX1B GPR27 CDC42EP1 KRT14 NOX1 SFTPB ROS1 STEAP2 PRSS3 PNLIPRP1 GRHL3 NPC2 BAALC SERPINB4 KLK4 STX18 CTSB ZBED2 SOX17 CASR KLHL14 KCNK15 TRABD2A NKX3-1 INS FFAR1 ZNF503 TMPRSS2 CDH17 GPA33 TAF3 AMBP SERPINA10 CDX1 SFN CCDC198 PKD2 SFTPD TRPS1 ASGR1 TMEM140 SYT11 KLK2 RASIP1 GNL3L MUC15 PRAC2 ASRGL1 POU2F1 REEP2 EPS8L3 UPK1A BNC1 KRT6A NAPSA ZFPM1 KRT5 TRPV6 GPR35 VIL1 APLP2 LCN12 SLC28A1 SFTA2 CCNJL FBXO17 DLX5 ARHGAP23 PRLR GPM6B HEPH XBP1 WT1 SHCBP1L ZBTB7A LAMP3 DLX6 XAGE1B
Column: Table_2.xlsx-genes_from_100_cvs-CV84

Genes (134): ASGR1 LCN12 EPS8L3 SYT11 KRT5 DAPK2 SHCBP1L APOB GJB5 KRT6A STEAP2 PLA2G2F REEP2 GNL3L KRT6B CNDP2 PLA2G1B IRX5 SLC35D4 ITIH1 GPR35 POU2F1 KLHL14 XBP1 RASIP1 XAGE1B NAPSA EFHD1 ZBTB7A DLX6 DAB2 RDH11 KLK4 PPARG CTRB2 LRRC4B KLK2 SFTPA1 GATA6 VTN CDX1 STX18 CCDC198 PSMC3IP FBXO17 APLP2 KRT7 INS SMC1B ZFPM1 DLX5 ASRGL1 HHEX GPM6A TRABD2A ASGR2 PPP2R2B HEPH PRLR GALNT14 PKP1 MSX1 TRPS1 NOX1 BCAM AMBP ICAM1 SLC3A1 CENPW KRT14 BNC1 PROC ZBED2 ROS1 MUC15 PRSS3 GRHL3 HOXD4 ADIRF TMEM140 ARHGAP24 SLC28A1 CTRB1 PRAC2 NKX3-1 CTNND2 SERPINB3 VIL1 TBC1D9 SERPINB4 CASR HOXB13 MCU KLK3 SFTPB SERPINA10 TSHR SFTA2 BRI3BP LAMP3 TFAP2A ZNF503 CCNJL SLC22A2 CDH17 CTSB NKX2-1 TMPRSS2 CPA2 GPR27 CACNG7 GATA3 SNCG GPA33 CDX2 SOX17 GPM6B SLC45A3 UPK2 FOXL1 ZFP92 WT1 CYSTM1 PNLIPRP1 LMX1B KCNK15 LPCAT1 UPK1A F2 CDC42EP1 APOC2 SFN FEZ1 NPC2
Column: Table_2.xlsx-genes_from_100_cvs-CV85

Genes (134): PRAC2 TMPRSS2 DAPK2 HOXD4 PPP2R2B SFTPA2 NKX2-1 TFAP2A TRPS1 SERPINB4 XBP1 ZFPM1 GRHL3 ZNF503 KCNK16 VTN ASRGL1 HOXB13 CNDP2 GATA6 NAPSA STEAP2 NKX3-1 DLX6 CCDC198 NPC2 SOX17 SNCG INS TMEM140 KRT14 SFTPB CTRB2 SERPINA10 KCNK15 SLC35D4 NOX1 APOB ZFP92 GPR27 RASIP1 SMC1B CDH17 PRLR QKI PKP1 CTSB APOC2 SLC45A3 HHEX BCAM LCN12 CDX1 LPCAT1 ZBTB7A GATA3 SLC22A2 FBXO17 UPK1A IRX5 KRT6B GPA33 TSHR KRT6A MCU TBC1D9 ASGR1 GJB5 WT1 ROS1 CDX2 LMX1B ADIRF KLK2 FOXL1 SHCBP1L ITIH1 LAMP3 EFHD1 PROC APLP2 PPARG AMBP FFAR1 SLC28A1 PKD2 NFATC2 FEZ1 TRABD2A PLA2G2F SERPINB3 RAI14 STX18 KLHL14 ARHGEF33 HEPH CTRB1 GALNT14 BRI3BP KRT5 POU2F1 SFN SFTPA1 SLC3A1 CDC42EP1 CPNE4 BNC1 SFTA2 ZBED2 GPM6B REEP2 RUBCNL DLX5 LRRC4B SYT11 PSMC3IP ARHGAP23 KLK4 PNLIPRP1 PRAME CASR VIL1 ASGR2 BAALC ICAM1 CACNG7 GNL3L UPK2 GPR35 MUC15 DAB2 F2 KLK3 CTRC
Column: Table_2.xlsx-genes_from_100_cvs-CV86

Genes (133): SFTPA2 KLHL14 CTNND2 AMBP CTRB2 TRPS1 KLK3 PNLIPRP1 GPA33 FEZ1 IRX5 PLA2G2F PIAS1 SOX17 NPC2 MUC15 SFN EPS8L3 GNL3L CACNG7 PKP1 GPM6A HOXD4 APOH CCDC198 TRABD2A GPM6B CTRC HEPH BRI3BP GATA3 BNC1 WT1 UPK2 SMC1B GATA6 ZFPM1 TAF3 APOC2 KLK4 CDX2 NOX1 PSMC3IP CDH17 SLC45A3 ZFP92 SERPINA10 DAB2 REEP2 NAPSA SLC28A1 FFAR1 ITIH1 CENPW DAPK2 PROC GALNT14 GPR35 SNCG VIL1 APLP2 SFTA2 CTSB SLC16A4 SERPINB3 CTRB1 SLC22A2 MCU FOXL1 XBP1 CCNJL KRT14 PRAC2 LAMP3 TRPV6 CNDP2 DLX5 DLX6 RASIP1 NKX3-1 TBC1D9 GJB5 SHCBP1L VTN STX18 TMPRSS2 ASGR1 ASRGL1 TFAP2A ZNF503 SERPINB4 LRRC4B GRHL3 KLK2 LMX1B ASGR2 INS ARHGAP23 CDX1 F2 ZBED2 SYT11 KCNK15 SFTPB LCN12 HHEX KRT5 FBXO17 NKX2-1 ROS1 ADIRF SLC35D4 KRT7 GPR27 PPARG TMEM140 CHST4 STEAP2 ZBTB7A HOXB13 CASR POU2F1 KRT6A ICAM1 PPP2R2B TSHR BCAM LPCAT1 KRT6B SFTPA1 PRLR EFHD1 SLC3A1
Column: Table_2.xlsx-genes_from_100_cvs-CV87

Genes (134): SLC37A4 PRLR IRX5 NKX3-1 HEPH ZBTB7A CDH17 DLX5 KRT6A VIL1 KLK4 GNL3L CTRB2 PLA2G2F ICAM1 WT1 NOX1 KRT14 SERPINB4 FEZ1 RBM38 SMC1B ASGR1 KLK3 KLK2 NAPSA VTN ASRGL1 SLC3A1 BNC1 FBXO17 KRT5 CCDC198 MUC15 QKI SFTPB ZNF503 CHST4 CDX2 XBP1 PPARG ZFP92 BRI3BP CDX1 TBX5 HHEX SFTPA1 PKP1 SYT11 PRAME BCAM LPCAT1 TRPS1 TFAP2A SERPINA10 SHCBP1L FOXL1 FFAR1 CNDP2 DAPK2 F2 LRRC4B STEAP2 SNCG KLHL14 TAF3 MCU KRT7 KRT6B GPR27 HOXB13 GATA6 ZBED2 TMPRSS2 ADIRF NPC2 GJB5 GPR35 DLX6 UPK2 SOX17 SLC22A2 SFTA2 LAMP3 PROC TBC1D9 GATA3 ASGR2 ARHGAP23 APLP2 SLC45A3 PSMC3IP LMX1B CASR TMEM140 KCNK15 EPS8L3 RASIP1 NKX2-1 CDC42EP1 GPA33 AMBP CENPW CTSB GRHL3 REEP2 TRABD2A LCN12 DAB2 TSHR APOB GPM6B CACNG7 APOC2 CUZD1 ROS1 STX18 SFN GALNT14 BAALC SLC28A1 PRAC2 ITIH1 SLC35D4 PPP2R2B ZFPM1 POU2F1 SERPINB3 TRPV6 PNLIPRP1 SFTPD CTRB1 EFHD1 INS
Column: Table_2.xlsx-genes_from_100_cvs-CV88

Genes (134): ZBED2 GRHL3 CACNG7 RASIP1 PRSS3 CDX2 GATA3 NPC2 LCN12 ZNF503 CDC42EP1 PPP2R2B ASGR2 F2 MSX1 POU2F1 KRT5 GPR27 CCNJL CCDC198 REEP2 SNCG PKP1 ADIRF HOXD4 PKD2 DAPK2 CUZD1 BNC1 PRLR FOXL1 SOX17 BCAM SLC45A3 DAB2 TRABD2A SERPINB4 SLC3A1 DLX5 PROC KRT14 ROS1 CENPW LRRC4B SFTPB GNL3L KRT6A GPA33 PPARG CNDP2 SERPINA10 XBP1 ITIH1 TBC1D9 NKX3-1 LAMP3 APLP2 LMX1B KLHL14 FBXO17 DLX6 GALNT14 XAGE1B INS SLC35D4 UPK2 SFTPA1 NKX2-1 TSHR CTRB2 ZFP92 KCNK15 TMEM140 ZNF552 APOB MCU SFN TRPS1 CDKN2A PNLIPRP1 CERS3 ZFPM1 SMC1B STEAP2 CTSB KLK3 SLC22A2 FEZ1 HOXB13 HEPH GPR35 CTNND2 VTN ICAM1 BAALC PIAS1 STX18 PLA2G2F UPK1A IRX5 TMPRSS2 AMBP TARP EPS8L3 CTRB1 SYT11 GPM6B FFAR1 GATA6 CASR KRT7 KLK4 BRI3BP EFHD1 MUC15 NOX1 SLC28A1 TRPV6 HHEX SERPINB3 LPCAT1 SFTA2 CDH17 KLK2 WT1 VIL1 NAPSA ASRGL1 APOC2 SHCBP1L GJB5 CDX1 ZBTB7A ASGR1
Column: Table_2.xlsx-genes_from_100_cvs-CV89

Genes (131): FBXO17 PNLIPRP1 TRPS1 EFHD1 DAPK2 GPR35 PPARG GALNT14 SHCBP1L ADIRF BNC1 APOC2 SLC28A1 FEZ1 CDH17 ASGR1 PIAS1 BAALC RNF43 HOXB13 NFATC2 CTRB1 UPK2 ASRGL1 PROC KLK4 FOXL1 NKX2-1 ZFP92 KLK3 HEPH KRT7 SNCG QKI GPA33 PKP1 ARHGAP23 CUZD1 VTN SFTPA2 RHOV VIL1 PPP2R2B CNDP2 GNL3L STX18 XBP1 PLA2G2F LRRC4B ZBTB7A CTSB SERPINB3 AMBP GPM6B IRX5 KLHL14 ZBED2 SLC16A4 NPC2 FFAR1 CDX1 NAPSA SYT11 KRT5 GATA6 LAMP3 ICAM1 RASIP1 SLC22A2 ITIH1 ASGR2 LMX1B MUC15 CACNG7 CCDC198 ARHGEF33 SMC1B ZNF503 LCN12 ROS1 BCAM DLX6 GRHL3 GPR27 SLC3A1 TMPRSS2 APLP2 NOX1 LPCAT1 HOXD4 SERPINB4 WT1 INS APOB KRT6B PRAC2 PRAC1 SFTPB CDX2 SFN SLC45A3 KRT14 CTRB2 TBC1D9 PRLR NKX3-1 DLX5 SFTPA1 TRABD2A POU2F1 REEP2 BRI3BP SLC35D4 SFTA2 TSHR GATA3 TMEM140 CASR KCNK15 TFAP2A KLK2 GJB5 SERPINA10 KRT6A STEAP2 F2 SOX17 DAB2 CCNJL ZFPM1 HHEX
Column: Table_2.xlsx-genes_from_100_cvs-CV90

Genes (133): PPP2R2B CACNG7 CNDP2 SERPINB3 BRI3BP KRT14 ZNF503 HEPH TRABD2A KRT6A QKI ARHGEF33 HHEX CDX2 FFAR1 PKD2 ITIH1 INS SFTA2 ZFP92 CTSB PNLIPRP1 KLK3 FBXO17 GRHL3 SYT11 EFHD1 LPCAT1 NKX3-1 TMEM140 SFTPA1 APOC2 VTN REEP2 DAB2 DAPK2 SLC45A3 GNL3L NPC2 F2 NKX2-1 POU2F1 ASRGL1 SERPINB4 IRX5 RASIP1 SLC3A1 GPM6A PRAC2 GPA33 STEAP2 KLK4 TRPS1 GATA6 RAI14 SFTPA2 ZFPM1 ZBTB7A MSX1 LMX1B SNCG SOX17 MUC15 HOXB13 PLA2G2F SLC22A2 ZBED2 GPR27 NOX1 NAPSA CDC42EP1 LAMP3 SHCBP1L KCNK15 ROS1 KLHL14 ADIRF MCU AMBP STX18 TBC1D9 CDH17 RHOV BCAM ASGR2 KRT5 ICAM1 CDX1 DLX5 GPR35 GPM6B PPARG FEZ1 APOH HOXD4 RUBCNL KRT7 GJB5 DLX6 TSHR TFAP2A TMPRSS2 LRRC4B CUZD1 WT1 KRT6B GATA3 SFTPB SFN APLP2 GALNT14 UPK2 SERPINA10 CTRB1 NFATC2 KLK2 SLC35D4 UPK1A SLC28A1 PKP1 SMC1B FOXL1 PRLR PROC TRPV6 CASR LCN12 XBP1 BNC1 CCDC198 ASGR1 VIL1 CTRB2
Column: Table_2.xlsx-genes_from_100_cvs-CV91

Genes (134): NAPSA APLP2 CDH17 KRT6B EFHD1 BAALC SOX17 TRABD2A DAB2 NOX1 KLK2 PKD2 KLK4 F2 SERPINA10 SNCG SFTPB RXRG MUC15 ZNF503 APOB GATA3 TMPRSS2 LRRC4B KRT6A SLC35D4 TARP GRHL3 CTRB1 STX18 GJB5 KCNK15 STEAP2 APOC2 CCDC198 SFTPA1 TSHR CACNG7 TAF3 REEP2 TBC1D9 AMBP GPR27 NKX3-1 BNC1 PPP2R2B IRX5 HOXD4 ASGR1 CTSB LMX1B HEPH CHST4 CENPW KRT5 VTN PNLIPRP1 GALNT14 GATA6 PRLR CASR PROC PLA2G2F SLC45A3 UPK2 HHEX INS KCNK16 ADIRF RNF43 ROS1 XBP1 KLHL14 SERPINB3 POU2F1 DLX5 ICAM1 LAMP3 ZFPM1 HOXB13 NPC2 FOXL1 VIL1 QKI SERPINB4 PPARG BRI3BP SMC1B TRPS1 LPCAT1 MCU SLC28A1 GPM6B PKP1 KRT14 GPA33 GNL3L FBXO17 ASGR2 CDX2 SFTPA2 ITIH1 SYT11 ZBTB7A WT1 SFN TRPV6 FEZ1 CTRB2 CDC42EP1 RASIP1 KLK3 SLC3A1 UPK1A ZBED2 ZNF552 LCN12 DAPK2 FFAR1 ZFP92 SHCBP1L CDKN2A GPR35 NBPF15 ASRGL1 CNDP2 DLX6 SLC22A2 TMEM140 ARHGAP23 CCNJL BCAM SFTA2 CDX1
Column: Table_2.xlsx-genes_from_100_cvs-CV92

Genes (134): SOX17 NPC2 SERPINA10 TSHR SMC1B CTSB ARHGEF33 GJB5 GATA3 KRT6A MUC15 HOXB13 GATA6 CDKN2A FBXO17 NOX1 SLC35D4 ASGR1 WT1 CDX2 TMEM140 GNL3L ZFP92 SLC22A2 APOB ROS1 HHEX SERPINB3 NAPSA GRHL3 SERPINB4 HEPH CTNND2 HOXD4 STX18 TRPS1 ICAM1 POU2F1 SLC16A4 DAB2 SFTPB KRT7 SFTA2 UPK2 PLA2G2F ZBED2 EFHD1 GPR35 GALNT14 PRLR CHST4 ASRGL1 DLX5 PNLIPRP1 LAMP3 LMX1B PPP2R2B ASGR2 CNDP2 GPA33 REEP2 LCN12 PRAC2 CTRB1 CDC42EP1 XAGE1B SYT11 LRRC4B LPCAT1 CDX1 ARHGAP23 KLK3 INS CCDC198 TFAP2A ZFPM1 NFATC2 TRABD2A SLC3A1 KLK4 TBC1D9 ZNF503 SFN BCAM KLK2 CACNG7 CUZD1 FEZ1 PROC SHCBP1L PIAS1 CCNJL NKX3-1 ZBTB7A CTRB2 ITIH1 UPK1A BNC1 FOXL1 PKP1 CASR GPR27 KRT5 PPARG BRI3BP TMPRSS2 KLHL14 ADIRF SNCG VTN XBP1 APOC2 DLX6 KRT14 KCNK15 AMBP FFAR1 DAPK2 IRX5 F2 SLC45A3 BAALC STEAP2 CENPW PSMC3IP SFTPD VIL1 EPS8L3 SLC28A1 GPM6B CDH17 APLP2 NKX2-1 TARP
Column: Table_2.xlsx-genes_from_100_cvs-CV93

Genes (134): CTNND2 TFAP2A ZFP92 GPR27 NOX1 NKX2-1 LPCAT1 APOC2 SFTPA2 SERPINB4 SFN VTN FFAR1 RHOV NPC2 KRT14 GPA33 KLK2 ASGR1 KRT7 CASR UPK2 ROS1 GPR35 F2 BNC1 IRX5 STEAP2 TMEM140 CTRB2 PRAME FOXL1 ZNF503 APOB MUC15 PPP2R2B TMPRSS2 GATA3 STX18 EFHD1 ZBTB7A KLK4 CDX2 LMX1B DAPK2 GJB5 GATA6 FEZ1 ARHGAP23 CELA2B TRABD2A FMN2 LAMP3 ZFPM1 CTRB1 TSHR TRPS1 SFTPB CDC42EP1 KRT6A SERPINA10 PPARG DAB2 INS SLC3A1 CTSB PLA2G2F SHCBP1L ASGR2 ICAM1 PRLR BCAM XBP1 BRI3BP PRAC2 SOX17 CCDC198 KCNK15 MCU HEPH PKD2 SLC45A3 RUBCNL REEP2 CACNG7 SNCG SYT11 ZBED2 POU2F1 CENPW PROC HOXB13 FBXO17 WT1 DLX6 CNDP2 HOXD4 KLHL14 UPK1A KRT5 ITIH1 GALNT14 SLC35D4 PNLIPRP1 GPM6B SFTPA1 KLK3 NKX3-1 LCN12 ADIRF GNL3L CDH17 ASRGL1 TBC1D9 NAPSA SERPINB3 VIL1 HHEX SMC1B LRRC4B SLC28A1 AMBP NFATC2 TRPV6 RASIP1 SFTPD CDX1 APLP2 KRT6B CTRC PKP1 DLX5 SFTA2 SLC22A2
Column: Table_2.xlsx-genes_from_100_cvs-CV94

Genes (134): PIAS1 PLA2G2F FBXO17 BRI3BP NBPF15 SMC1B KLK3 DLX6 CNDP2 HEPH LCN12 RDH11 MCU PPARG PKP1 KCNK15 TBC1D9 BNC1 MUC15 CASR INS CCNJL SFTPA1 CDH17 EPHX3 REEP2 GPM6B DAB2 CCDC198 UPK1A NKX3-1 APLP2 CTSB GPA33 IRX5 LPCAT1 SYT11 RASIP1 VTN SFN ASGR1 LMX1B BAALC GALNT14 ROS1 HHEX ZFPM1 SFTA2 F2 XBP1 ARHGEF33 APOB ZFP92 KLK4 ASRGL1 CTRB2 BCAM PRSS3 SLC28A1 SLC35D4 CTRB1 GPR27 STEAP2 SLC45A3 SLC3A1 GATA3 KLHL14 NOX1 CTNND2 PRAC2 GRHL3 PKD2 GNL3L VIL1 SFTPB AMBP FEZ1 CDX1 WT1 CHST4 DAPK2 TRPS1 EFHD1 SFTPA2 LAMP3 HOXD4 NKX2-1 NAPSA NPC2 SHCBP1L SERPINB3 TSHR SOX17 LRRC4B STX18 DLX5 KRT6A ZNF503 ASGR2 ZBED2 APOC2 SERPINB4 ADIRF PNLIPRP1 PRLR KLK2 GPR35 ITIH1 TMPRSS2 SNCG TAF3 RNF43 KRT5 TMEM140 SERPINA10 KRT7 KRT14 FOXL1 POU2F1 TFAP2A ICAM1 FFAR1 GJB5 ZBTB7A CDX2 HOXB13 PPP2R2B TRABD2A PROC SLC22A2 KRT6B CACNG7 GATA6 UPK2
Column: Table_2.xlsx-genes_from_100_cvs-CV95

Genes (135): ARHGAP24 KRT7 F2 MCU ASGR2 NFATC2 ZFPM1 TRABD2A ADIRF ROS1 GJB5 RASIP1 ITIH1 CACNG7 SLC35D4 CDX1 POU2F1 SERPINB3 DLX6 KLK2 CASR CENPW APOB LCN12 SMC1B REEP2 BCAM PRSS3 SLC28A1 INS GRHL3 GNL3L CCNJL ICAM1 CTSB MUC15 SFTPB DAPK2 NOX1 PRAC1 DLX5 XBP1 PRAC2 NKX3-1 SFN BTBD16 TFAP2A HHEX BNC1 CTRB1 KRT6A ZBTB7A KRT6B STEAP2 SERPINB4 WT1 LPCAT1 GPA33 AMBP LRRC4B GATA3 PPP2R2B KRT14 TSHR BRI3BP PSMC3IP GPR27 PKP1 GPM6B PLA2G2F ASRGL1 FBXO17 CCDC198 TMEM140 ZFP92 APLP2 PIAS1 UPK1A PNLIPRP1 GPR35 SLC22A2 TBC1D9 EFHD1 SYT11 CDH17 HEPH FOXL1 TMPRSS2 KLK3 EPS8L3 LMX1B IRX5 SOX17 HOXD4 SFTA2 GALNT14 NKX2-1 KCNK15 SFTPA2 SLC45A3 NBPF15 UPK2 LOC728392 QKI FEZ1 SERPINA10 ZNF503 SLC3A1 LAMP3 SFTPA1 TRPS1 SHCBP1L PLA2G1B VTN STX18 CNDP2 CDX2 KLHL14 VIL1 PPARG HOXB13 ASGR1 NAPSA KLK4 ZBED2 PRLR CPA2 APOC2 DAB2 KRT5 GATA6 NPC2 CTRB2 SNCG PROC
Column: Table_2.xlsx-genes_from_100_cvs-CV96

Genes (135): SERPINB4 PKP1 TMPRSS2 PRSS3 SNCG DAPK2 TBX5 GPR35 NPC2 TFAP2A GNL3L GPM6A MCU PNLIPRP1 MSX1 ASGR2 SLCO4C1 BCAM SHCBP1L INS PLA2G2F LCN12 SERPINA10 EPS8L3 NAPSA SYT11 LMX1B ASRGL1 CDH17 PROC CACNG7 KLK2 PPARG SMC1B SLC45A3 XBP1 KRT5 GATA3 STX18 GPM6B CTSB CENPW APOB GPA33 FEZ1 DAB2 REEP2 POU2F1 BRI3BP PPP2R2B CASR UPK2 ZBTB7A ZFPM1 STEAP2 TRABD2A CDX1 PRLR TARP LRRC4B CTNND2 VTN NKX2-1 PIAS1 CTRB2 GPR27 ICAM1 DLX5 APLP2 LAMP3 EFHD1 GATA6 CTRB1 SLC3A1 SERPINB3 PRAC2 FBXO17 NKX3-1 KCNK15 MUC15 TRPS1 SLC22A2 ITIH1 PSMC3IP F2 NOX1 ROS1 UPK1A CUZD1 ADIRF GALNT14 APOC2 CYSTM1 VIL1 HOXB13 SFN KLK3 WT1 SFTA2 ZNF503 KRT6B CTRC ZFR2 HOXD4 TBC1D9 ASGR1 SLC16A4 CDX2 SFTPA1 KRT7 RASIP1 AMBP KLHL14 KRT14 BNC1 HEPH SFTPB TMEM140 ZFP92 IRX5 CCNJL DLX6 GJB5 SOX17 CNDP2 ZBED2 LPCAT1 KLK4 TSHR SLC28A1 SLC35D4 GRHL3 KRT6A FOXL1 HHEX
Column: Table_2.xlsx-genes_from_100_cvs-CV97

Genes (134): PPP2R2B GPR35 SFTPA1 BAALC KCNK15 CTRB1 MCU NKX2-1 CENPW GRHL3 PNLIPRP1 SLC22A2 DAB2 LRRC4B GPR27 ZFPM1 ARHGAP23 F2 FEZ1 FOXL1 NKX3-1 ZNF503 HHEX TBC1D9 ITIH1 WT1 KRT6A CNDP2 AMBP GPM6B PROC IRX5 HOXB13 TRABD2A KRT7 UPK1A BRI3BP ASGR1 NPC2 LAMP3 KRT5 GJB5 ZBED2 SLC37A4 SOX17 GPA33 SMC1B ADIRF NFATC2 GATA6 TRPS1 KLK4 CTSB SLC3A1 ZFP92 CDX1 HEPH LMX1B EFHD1 CDH17 SFTPB CASR SHCBP1L HOXD4 PPARG ICAM1 DLX5 APLP2 VIL1 KLHL14 STX18 INS SNCG UPK2 XBP1 MUC15 TMEM140 POU2F1 PRAC2 ZBTB7A NOX1 TSHR TRPV6 KRT6B RBM38 CDKN2A LPCAT1 KLK3 APOB CTRB2 CDX2 DLX6 TMPRSS2 ASGR2 SERPINA10 CUZD1 ROS1 PLA2G2F SFTPD FBXO17 BNC1 GNL3L CACNG7 RASIP1 KRT14 SFTA2 CCNJL SLC28A1 SLC45A3 TFAP2A APOC2 GALNT14 SLC35D4 PRLR PKP1 VTN PIAS1 DAPK2 KLK2 NAPSA FFAR1 GATA3 CCDC198 RUBCNL SERPINB4 STEAP2 CHST4 SYT11 SERPINB3 LCN12 QKI REEP2 SFN ASRGL1
Column: Table_2.xlsx-genes_from_100_cvs-CV98

Genes (135): HOXD4 SERPINB4 TBC1D9 HHEX SNCG LMX1B SLC35D4 FEZ1 FFAR1 TSHR PIAS1 GNL3L SLC22A2 PLA2G2F KRT7 CDH17 BNC1 APOC2 VTN VIL1 MCU ZBED2 DAPK2 ROS1 BAALC CCDC198 PPARG DLX6 ZBTB7A BRI3BP CDX1 LPCAT1 KLK3 KLK2 XBP1 NAPSA SMC1B DAB2 ASGR2 SFTPB PRAME PRAC2 SERPINB3 RASIP1 F2 GCG CTSB LRRC4B TMPRSS2 TAF3 CTRB2 KLHL14 PPP2R2B TRPS1 ITIH1 TRPV6 GPR27 PROC GPA33 DLX5 CENPW XAGE1B ARHGEF33 CDX2 BCAM STX18 STEAP2 SLC45A3 APOB CACNG7 SFTA2 REEP2 HOXB13 GJB5 NKX2-1 CCNJL MUC15 KCNK15 TRABD2A CASR GATA3 SFN FBXO17 KLK4 KRT14 ZNF503 ASRGL1 WT1 IRX5 ZFPM1 CTRC GPM6B GPM6A POU2F1 NPC2 ZFP92 HEPH SFTPA1 LCN12 CTRB1 LAMP3 TMEM140 AMBP ARHGAP23 GPR35 KRT6B ADIRF TFAP2A INS KRT6A NKX3-1 SOX17 PKP1 SERPINA10 SHCBP1L UPK1A PRLR UPK2 EPS8L3 GRHL3 ASGR1 SLC28A1 SYT11 EFHD1 CUZD1 GATA6 GALNT14 NOX1 APLP2 ARHGAP24 SLC3A1 CNDP2 ICAM1 KRT5 FOXL1
Column: Table_2.xlsx-genes_from_100_cvs-CV99

Genes (135): HOXD4 DLX6 CCDC198 CTSB CCNJL GPR35 FEZ1 BNC1 SYT11 ASGR2 DAPK2 GPA33 KCNK15 ZFPM1 KLK3 GPM6B ROS1 KRT6A RASIP1 TMEM140 NOX1 CDX2 GJB5 SLC22A2 SOX17 NAPSA PLA2G2F LMX1B VIL1 XBP1 VTN KLHL14 DAB2 BCAM ITIH1 SLC45A3 STX18 CTRB1 PPARG ZBTB7A NPC2 EPHX3 CENPW CASR NKX3-1 HEPH DLX5 PIAS1 HHEX ZFP92 FOXL1 POU2F1 EPS8L3 GALNT14 SERPINB3 FBXO17 GATA6 KRT5 ZNF503 KRT14 BAALC LCN12 CUZD1 SLC3A1 PROC F2 KLK4 NKX2-1 PRLR FFAR1 PKP1 TRABD2A CHST4 BRI3BP TFAP2A ADIRF LPCAT1 ASRGL1 UPK1A TMPRSS2 TSHR SFTPB APLP2 EFHD1 GPR27 SHCBP1L CDH17 CDX1 CDC42EP1 SLC35D4 TBC1D9 SERPINA10 IRX5 PPP2R2B TARP KRT7 XAGE1B SFTPA1 SERPINB4 GNL3L LRRC4B ZBED2 PNLIPRP1 PRAC2 ASGR1 ICAM1 AMBP MSX1 GATA3 UPK2 KRT6B SFN PSMC3IP REEP2 HOXB13 TRPS1 MCU WT1 SFTA2 APOB STEAP2 CTNND2 SMC1B GRHL3 INS CACNG7 MUC15 PKD2 KLK2 SNCG SLC28A1 APOC2 CTRB2 CNDP2 LAMP3
Column: Table_2.xlsx-genes_from_100_cvs-CV100

Genes (134): XBP1 MCU SFTPA2 GPR27 BCAM SLC28A1 INS CACNG7 GNL3L EFHD1 SHCBP1L APOC2 TBC1D9 SMC1B DAPK2 ASGR1 SERPINB3 SLC35D4 ASRGL1 UPK1A KCNK15 TRABD2A PKP1 FFAR1 VIL1 AMBP LAMP3 HOXB13 PNLIPRP1 WT1 VTN TMEM140 HHEX APLP2 PRSS3 CASR GRHL3 ZFPM1 ZBED2 FEZ1 ZNF503 LMX1B CCNJL GATA3 SERPINB4 CDC42EP1 UPK2 NOX1 CDX1 EPS8L3 RASIP1 KRT5 ADIRF KRT6B SOX17 STX18 CUZD1 PPARG KRT14 CTRB2 PSMC3IP POU2F1 SLC22A2 SLC45A3 LPCAT1 ROS1 FBXO17 HEPH SYT11 SFN REEP2 SFTPA1 DLX6 LCN12 CTRB1 KLHL14 GPM6B SERPINA10 CCDC198 BNC1 DLX5 PIAS1 BRI3BP FOXL1 KLK2 PRLR PLA2G2F TFAP2A KRT7 TRPS1 GJB5 CNDP2 CTNND2 ITIH1 PRAC2 TSHR KRT6A GPR35 SFTA2 HOXD4 IRX5 NKX2-1 F2 ASGR2 CENPW NKX3-1 NPC2 BAALC SLC3A1 GPA33 ZBTB7A TMPRSS2 SFTPB NAPSA LRRC4B ZFP92 MUC15 CDH17 STEAP2 DAB2 GATA6 CDX2 PPP2R2B APOB KLK4 SNCG PROC MSX1 CTSB KLK3 TRPV6 GALNT14 PKD2 ICAM1
Column: Table_2.xlsx-occurrence_in_final_list-Unnamed_0

Genes (10): CCNJL LPCAT1 ICAM1 SFTPB LAMP3 SFTPA2 SFTPA1 ROS1 NAPSA SFTA2
Column: fbioe-08-00737.nxml--Lung
Caption: A 150-gene set was identified using the whole training dataset for subsequent processing (**Table 3**)  Gene signatures, as identified by Pearson correlationBAALCCACNG7CTNND2FEZ1GPM6BLRRC4BMGC42105PPP2R2BREEP2SYT11

Genes (9): MCU ZBTB7A ZFPM1 POU2F1 GATA6 PIAS1 BRI3BP GNL3L CDC42EP1
Column: fbioe-08-00737.nxml--Gastro-esophageal

Genes (10): HEPH NOX1 GPR35 TRABD2A EPS8L3 CDX2 GPA33 CDX1 CDH17 VIL1
Column: fbioe-08-00737.nxml--Colo-rectal

Genes (10): APOB AMBP ITIH1 ASGR2 PROC SERPINA10 F2 VTN APOC2 ASGR1
Column: fbioe-08-00737.nxml--Liver

Genes (10): TFAP2A IRX5 SLC35D4 XBP1 EFHD1 PRLR LMX1B TRPS1 GATA3 TBC1D9
Column: fbioe-08-00737.nxml--Breast

Genes (8): KLHL14 WT1 GPR27 ZFP92 BCAM KCNK15 ZNF503 HOXD4
Column: fbioe-08-00737.nxml--Ovary

Genes (7): SERPINB3 SHCBP1L SERPINB4 CENPW PSMC3IP SMC1B RASIP1
Column: fbioe-08-00737.nxml--Cervix

Genes (6): SOX17 MSX1 ASRGL1 DLX5 STX18 DLX6
Column: fbioe-08-00737.nxml--Endometrial

Genes (9): INS FOXL1 PNLIPRP1 FFAR1 CTRB2 PRSS3 CTRB1 CASR CUZD1
Column: fbioe-08-00737.nxml--Pancreatic

Genes (8): PPARG SNCG UPK2 UPK1A GRHL3 KRT7 ADIRF PLA2G2F
Column: fbioe-08-00737.nxml--Bladder

Genes (8): GJB5 SFN BNC1 KRT6A KRT14 KRT5 KRT6B PKP1
Column: fbioe-08-00737.nxml--Head_and_Neck

Genes (10): DAPK2 TSHR APLP2 CTSB NPC2 ZBED2 MUC15 HHEX LCN12 NKX2-1
Column: fbioe-08-00737.nxml--Thyroid

Genes (10): KLK4 STEAP2 KLK2 TMPRSS2 HOXB13 PRAC2 NKX3-1 KLK3 SLC45A3 TRPV6
Column: fbioe-08-00737.nxml--Prostate

Genes (10): FBXO17 DAB2 SLC22A2 PKD2 SLC3A1 CCDC198 SLC28A1 TMEM140 CNDP2 GALNT14
Column: fbioe-08-00737.nxml--Kidney

Genes (9): LRRC4B SYT11 REEP2 PPP2R2B GPM6B CACNG7 CTNND2 FEZ1 BAALC
Column: fbioe-08-00737.nxml--Brain

Paper: PMC7419649 (part 4 of 4)
